Paper: PMC10311013
Gene lists read by software from the paper's tables and supplementary files (Rummagene). Names were converted to human gene symbols, whatever the organism studied; row order is not kept.

Column: mmc1.docx-2-Target
Caption: Multimedia component 1
Genes (16): TNNT2, MYL2, ISL1, IPO8, HAND1, SOX2, HCN4, STX18, POU5F1, GATA4, TBX5, NKX2-5, NPR3, MSX1, GAPDH, PECAM1
